Paper: PMC2263127 (part 2 of 9)
Source: Rummagene, which extracts columns of genes from supplementary tables. Genes are given as human symbols even where the study used another organism, and not in the table's order.

Column: pone.0001816.s002.xls-Terms_with_Genes_Ras_up_Bild-Title; pone.0001816.s001.xls-Ras_up_Bild-Symbol
Genes (1649): AAMP, AAR2, ABCA12, ABCB8, ABCC1, ABCC3, ABCC4, ABCF2, ABCG1, ABHD16A, ABLIM2, ABR, ABTB1, ABTB2, ACAA1, ACER3, ACKR5, ACO2, ACOT7, ACOT9, ACVR1B, ACY1, ADAM10, ADAM15, ADAM17, ADAM19, ADAM8, ADD2, ADGRB3, ADGRE2, ADGRF4, ADIPOR2, ADIRF, ADORA2B, ADPGK, ADRB2, ADTRP, AEN, AFDN, AFG3L2, AFP, AGO2, AGPAT5, AIFM2, AIMP1, AJAP1, AKAP12, AKIRIN2, AKR1C1, AKR1C2, ALDH18A1, ALG1, ALG3, ALOX15B, ALOXE3, ALS2CL, AMD1, AMOTL1, AMPD2, AMPD3, ANGPTL4, ANKRD11, ANOS1, ANTXR2, ANXA1, ANXA2, ANXA5, AP1G1, API5, APMAP, APOB, APP, AREG, ARF1, ARF4, ARFGAP1, ARFGAP3, ARG2, ARHGAP25, ARHGDIA, ARHGEF2, ARHGEF4, ARL5B, ARL6IP1, ARPC1B, ARPC4, ARPC5, ARPC5L, ARTN, ARVCF, ASAP2, ASB1, ASNS, ATAD3B, ATF3, ATF4, ATF6, ATG7, ATIC, ATOSB, ATP11A, ATP13A2, ATP1B3, ATP2B1, ATP5MF, ATP6AP2, ATP6V0A1, ATP6V0A2, ATP6V0B, ATP6V0C, ATP6V0E1, ATP6V1C2, ATP6V1G3, ATP8B2, AUP1, AXL, B3GNT5, B4GALT1, BAK1, BANP, BAX, BCAM, BCAP29, BCAP31, BCAS2, BCCIP, BCL10, BCL2L1, BCLAF1, BCR, BDH1, BDKRB1, BDKRB2, BDNF, BET1L, BMAL2, BMP2, BMP2K, BMP6, BNIP2, BNIP3L, BPNT2, BRD9, BRI3, BSG, BTRC, BUD23, BZW1, C1QBP, C1orf116, C1orf122, C1orf56, C3orf52, C6orf141, CA12, CAB39, CABP2, CALM1, CALM2, CALR, CALU, CAMK2N1, CAMP, CAMSAP2, CANT1, CANX, CAPN15, CAPN2, CAPRIN2, CAPZA1, CAPZB, CARMIL1, CARS1, CASP4, CAV2, CBFB, CCDC174, CCDC47, CCDC59, CCDC85B, CCL20, CCNA1, CCNI, CCNL1, CCNY, CCT2, CCT3, CCT5, CCT7, CD151, CD164, CD274, CD44, CD55, CD59, CD63, CD68, CD79B, CD80, CD82, CDC42, CDC42BPG, CDC42EP1, CDC42EP2, CDCP1, CDH1, CDH23, CDH4, CDK11A, CDKN1A, CDRT4, CDSN, CDYL, CEACAM1, CEBPB, CELF1, CEMIP2, CEP170B, CEP83, CERS2, CERS3, CERS5, CES2, CHIC2, CHPF, CHRM3, CHST1, CHST11, CHTOP, CIAO2B, CIB1, CILP2, CITED4, CKAP4, CLASP1, CLCF1, CLCN5, CLDN18, CLDN4, CLDN7, CLDND1, CLEC4A, CLIC1, CLIP2, CLMP, CLN8, CLPTM1L, CLSTN3, CMAS, CMTM3, CNIH1, CNIH3, CNIH4, CNOT3, COCH, COG3, COL17A1, COLGALT1, COPA, COPB1, COPG1, COQ2, COQ6, CORO1C, CORO2B, CPT1A, CRAMP1, CREB5, CSGALNACT2, CSNK1D, CSNK1E, CSNK2A1, CSRNP1, CST3, CTSL, CTTN, CXCL1, CXCL2, CXCL3, CXCL5, CXCL8, CXXC1, CYC1, CYCS, CYP20A1, CYP27B1, CYP4F11, CYTH4, DAB2, DAD1, DAPP1, DBN1, DBNDD2, DCAF4L2, DCAF8, DCBLD2, DCN, DCT, DCTD, DDIT4, DDOST, DDRGK1, DDX10, DDX18, DDX21, DDX27, DDX3X, DDX5, DDX52, DDX6, DEDD2, DEFB105A, DEFB124, DENND2C, DERL1, DGCR8, DGKA, DHDDS, DHRS7, DHX33, DHX36, DHX37, DIAPH1, DIPK1B, DKC1, DLC1, DLG5, DLGAP4, DLST, DNAJB11, DNAJB5, DNAJB9, DNAJC10, DNAJC3, DNAJC4, DNAJC5, DNAJC7, DOCK4, DPM1, DPM2, DPP9, DPPA4, DRAP1, DSE, DUSP1, DUSP10, DUSP14, DUSP16, DUSP2, DUSP4, DUSP5, DUSP6, DUSP7, DUSP8, DYNC1H1, EBNA1BP2, EBP, ECPAS, EDEM1, EDNRA, EEF1A1, EEF1D, EFHD2, EFNB1, EGFR, EGLN1, EGR1, EGR2, EGR3, EHBP1L1, EHD1, EHD4, EID1, EIF1, EIF2B2, EIF2S1, EIF2S3, EIF3A, EIF3B, EIF3C, EIF3D, EIF3E, EIF3F, EIF4A1, EIF4G1, EIF5, EIF5A, EIF5A2, EIF6, ELAVL4, ELF4, ELK1, ELK3, ELOVL1, ELOVL4, ELOVL7, ELP2, EMC7, EMD, EML2, EML4, EMP1, EMP3, ENPP7, ENTPD2, ENTPD6, EPAS1, EPHA2, EPHB2, EPPK1, EPS8L1, ERCC1, EREG, ERGIC3, ERLEC1, ERN1, ERP29, ERP44, ERRFI1, ESYT3, ETF1, ETS1, ETS2, ETV5, EVC2, EWSR1, EXOSC4, EXT1, EZR, F11R, F2RL1, F3, FADS3, FAM120A, FAM20B, FAM89B, FARSA, FAS, FASTKD4, FBLIM1, FBXO31, FBXO45, FBXW10B, FBXW2, FCRL4, FERMT1, FFAR1, FGD6, FGF19, FGF2, FGF22, FGFBP1, FGFR1, FGFR3, FGFRL1, FGG, FHL1, FICD, FKBP10, FKBP11, FKBP14, FKBP2, FKBP4, FKRP, FLII, FLNB, FLNC, FLRT3, FMNL2, FOS, FOXA2, FOXC2, FOXD4, FOXN2, FOXO3, FOXQ1, FOXS1, FPGS, FRMD6, FSCN1, FST, FSTL3, FTSJ3, FUBP1, FUS, FUT1, FXR2, FXYD5, FZR1, G0S2, G2E3, GABPB2, GADD45A, GAL, GALE, GARRE1, GART, GBA2, GCNT1, GDF1, GDF15, GDI1, GFPT1, GFUS, GGT7, GINS2, GJB2, GJB3, GJB5, GJB6, GK, GLI4, GLS2, GLTP, GMEB2, GMPPB, GNA15, GNAI3, GNL1, GNL2, GNL3, GOLGA2, GOLGA3, GOLT1B, GOSR1, GOT1, GP2, GPATCH4, GPD1, GPD2, GPR107, GPR153, GPR161, GPR39, GPRC5A, GRB7, GRIK1, GRIK5, GRPEL1, GSDMB, GSN, GSTO1, GSTP1, GTF2IRD1, GTPBP1, GTPBP2, GTPBP4, GUSB, H3-3B, HARS1, HAVCR2, HBEGF, HDAC10, HDLBP, HEATR1, HELZ2, HERPUD1, HES6, HEY1, HFM1, HID1, HIPK1, HIPK2, HIRA, HIVEP2, HK2, HLA-A, HLA-B, HLA-E, HLA-F, HLA-G, HLCS, HM13, HMGA1, HMGA2, HMGCS1, HNF1A, HNRNPAB, HNRNPC, HNRNPD, HNRNPF, HNRNPH1, HNRNPH3, HNRNPK, HNRNPM, HNRNPU, HOMER1, HOMER3, HPCAL1, HPDL, HPR, HPSE, HR, HRAS, HRH1, HS3ST1, HS6ST2, HSD17B12, HSF1, HSP90AB1, HSPA13, HSPA5, HSPA9, HSPBP1, HSPD1, HSPH1, HTR7, HTRA2, HYOU1, ICAM2, ID1, IER2, IER3, IER5, IFNE, IFNGR2, IGSF9B, IL10RA, IL11, IL13RA2, IL1A, IL1B, IL1RN, IL20, IL20RB, IL23A, IL24, IL33R, IL36G, IL36R, IL4R, IL6, IL6R, IL6ST, ILF3, ILKAP, INHBA, INO80C, INPP1, INSIG1, INSL3, INTS11, IPO5, IPO7, IQGAP1, IRAK1, IRAK2, IRF2BP2, ISG20, ITGA2, ITGA3, ITGA5, ITGA6, ITGB1, ITGB3, ITGB4, ITGB5, ITPK1, ITPKC, ITPR3, ITPRIP, JARID2, JMJD1C, JMJD6, JOSD1, JUN, JUNB, JUP, KARS1, KBTBD8, KCNG1, KCNIP2, KCNJ14, KCNJ15, KCNJ5, KCNK1, KCNK6, KCNK7, KCNN4, KCTD10, KCTD11, KCTD15, KCTD5, KCTD7, KDELR1, KDELR2, KDM4B, KDM5C, KDM6B, KHSRP, KIAA0040, KIF5C, KLF13, KLF16, KLF3, KLF5, KLF6, KLHL15, KLHL23, KLHL29, KLK15, KLKB1, KLRC3, KMT2A, KPNA2, KPNA4, KPNB1, KRR1, KRT18, KRT6B, KRT7, KRTCAP2, L2HGDH, LAD1, LAMA2, LAMA3, LAMB3, LAMC2, LAMP1, LAMP3, LARP1B, LARP4B, LARP6, LARS1, LAT2, LBR, LCE3D, LDLR, LEMD3, LEPROTL1, LHFPL2, LHX4, LIF, LIPG, LMAN1, LMAN2, LMTK2, LONP1, LONRF1, LPAR2, LPGAT1, LPL, LRAT, LRP10, LRP8, LRPPRC, LRRC27, LRRC38, LRRC46, LRRC59, LRRC8A, LRRC8B, LRRC8C, LRRFIP1, LSM14B, LTBP4, LTBR, LY6K, LYAR, LYPD1, LYPLA2, M6PR, MAB21L3, MACF1, MAFB, MAFF, MAFG, MAGEA9, MAGOH, MALL, MALT1, MAN2A1, MANEAL, MAOA, MAP1B, MAP1LC3B, MAP1S, MAP2K3, MAP3K7, MAP3K9, MAP4, MAP4K4, MAP7D1, MAPK11, MAPK12, MAPK6, MAPKAPK2, MAPKAPK3, MAPKBP1, MARK3, MAST4, MAT2A, MATN1, MBD1, MBOAT2, MCFD2, MCHR1, MCL1, MCOLN2, MDFI, MDM4, MEAK7, MED10, MED15, MED8, MEIS3, MESD, MET, MFAP2, MFAP3, MFAP5, MFGE8, MFNG, MFSD2A, MGAT1, MGLL, MIA2, MIB1, MICAL2, MIDEAS, MIDN, MKNK2, MMAB, MMP1, MMP10, MMP14, MMP16, MMP28, MMP9, MMRN2, MNT, MOB3C, MOSMO, MPDU1, MPHOSPH6, MPPED1, MPRIP, MREG, MRGPRX1, MRGPRX3, MRPL28, MRPL52, MRPS12, MRPS22, MSMO1, MST1R, MT1G, MT1H, MT1X, MT2A, MT3, MTAP, MTF1, MTHFD2, MTPAP, MUC17, MUC3B, MUC6, MUL1, MXD1, MYADM, MYD88, MYDGF, MYEF2, MYO10, MYO1E, MYO5B, MYO9B, MYOD1, NALF2, NAMPT, NAP1L1, NAV3, NCLN, NCOR2, NDC1, NDE1, NDFIP2, NDRG1, NECTIN2, NEDD4L, NET1, NEURL1, NFATC2IP, NFKB2, NFKBIB, NFKBIZ, NFRKB, NFYA, NGB, NGFR, NIBAN1, NIBAN2, NIBAN3, NIFK, NIP7, NIPA1, NIPA2, NIPAL1, NIPAL4, NIT1, NLRP1, NLRP3, NMNAT2, NOC2L, NOC3L, NOG, NOL4L, NOL6, NOLC1, NOP14, NOP16, NOP56, NOVA2, NPC1, NPM1, NPM3, NR3C1, NR4A3, NRBF2, NRG1, NRIP1, NRP1, NRP2, NRROS, NSMF, NSUN2, NT5E, NUCLEOLIN, NUDC, NUP58, NUS1, OAF, OASL, OCLN, ODC1, ODR4, OGDH, OR1F1, ORMDL2, OSBP2, OSBPL2, OSBPL8, OSTC, OSTM1, OXCT1, OXSR1, P3H2, P4HB, PA2G4, PACC1, PACSIN1, PACSIN3, PAICS, PANX1, PAPPA2, PAQR5, PAQR8, PATE1, PBDC1, PBX4, PC, PCBP3, PCDH1, PCDHA5, PCDHGC3, PCGF1, PCGF3, PCMT1, PCOLCE2, PCSK6, PCSK7, PDAP1, PDCD11, PDCD6, PDE4DIP, PDGFRL, PDIA3, PDIA5, PDIA6, PDLIM2, PDLIM4, PDLIM5, PDLIM7, PDXK, PEA15, PELI1, PELO, PEMT, PES1, PFDN2, PFDN6, PFKFB3, PFKFB4, PFKP, PGAP4, PGK1, PGM3, PHB1, PHC2, PHC3, PHF20L1, PHF5A, PHKG2, PHLDA1, PHLDA2, PHLDA3, PI3, PIGA, PIGT, PIK3C3, PIK3CD, PIM1, PIP4K2C, PISD, PITPNB, PITPNC1, PITPNM1, PJA1, PKD1, PKP1, PKP2, PKP3, PLA2G4A, PLAU, PLAUR, PLCXD1, PLEC, PLEK2, PLEKHG3, PLEKHG5, PLEKHM1, PLGLB2, PLK3, PLOD2, PLP2, PLXNA1, PLXNA2, PMAIP1, PNLIPRP3, PNMA2, PNN, PNPLA2, PNPLA5, PNPLA7, PNRC2, POC1B, POFUT1, POLG, POLH, PORCN, POU2F3, POU4F1, POU4F2, PPARD, PPBP, PPFIA1, PPIB, PPIF, PPM1J, PPP1CB, PPP1R10, PPP1R15A, PPP1R18, PPP2R2A, PPP2R2D, PPP2R5B, PPP4R1, PPP6R3, PRDM1, PRDM16, PRDX1, PRDX4, PRELID1, PRKCD, PRLR, PRMT1, PRMT2IP, PRMT5, PRMT8, PRNP, PROCR, PRPF19, PRPF38B, PRRC2C, PRSS22, PRSS8, PSD4, PSEN1, PSIP1, PSMA1, PSMC3, PSMD12, PSMD2, PSMD3, PSMD8, PTBP1, PTEN, PTGES, PTGES2, PTGS1, PTGS2, PTHLH, PTK2B, PTP4A1, PTPN1, PTPN12, PTPN23, PTPRB, PTPRE, PTPRS, PTRH2, PTX3, PURB, PVR, PWP2, QPCT, QSOX1, QSOX2, QTRT1, R3HDM4, RAB11FIP5, RAB31, RAB35, RAB3B, RAB43, RAB5IF, RAB6A, RABGEF1, RAC2, RAD23A, RAET1E, RAG1, RALGAPB, RAN, RAP1B, RAP1GAP2, RAP2B, RAPGEF1, RAPGEF3, RAPH1, RASA2, RASGEF1B, RASSF1, RASSF5, RASSF8, RBCK1, RBFOX2, RBM28, RBM8A, RCAN1, RCC2, RCE1, RCN1, RCOR1, RDH13, REEP4, RELA, RER1, REXO1, RFC1, RFT1, RGMB, RGS12, RHCG, RHOB, RHOD, RIOK3, RNASE7, RNASEH1, RNF123, RNF13, RNF149, RNF19A, RNF24, RNF31, RNF4, RNPS1, RPF2, RPL10, RPL22L1, RPL23A, RPL27A, RPL29, RPL37A, RPN1, RPS10, RPS11, RPS19, RPS6KA2, RPS6KA3, RRBP1, RREB1, RRP12, RRP9, RSL1D1, RTF2, RTKN, RTN4, RTTN, RUFY2, RXYLT1, S100A10, S100A14, S100A16, S100A2, S100A3, S100A6, S100P, SACK1A, SAFB, SALL1, SAP30BP, SAR1A, SART3, SAT1, SBF1, SBNO2, SCAMP1, SCAMP2, SCAMP3, SCAMP4, SCARF2, SCG5, SCN8A, SCO1, SCYL1, SDC1, SDC2, SDC4, SDF2L1, SDHA, SDR16C5, SEC11C, SEC22B, SEC23B, SEC24D, SEC31A, SEC61A1, SEC61B, SEC61G, SEC63, SEL1L, SELENOI, SELENOS, SEMA3B, SEMA3C, SEMA4B, SEMA4C, SENP3, SERINC2, SERINC3, SERP1, SERPINB1, SERPINB2, SERPINB5, SERPINB8, SERPINE1, SERTAD1, SESN2, SET, SETX, SF1, SF3A2, SFN, SFT2D1, SFXN3, SFXN4, SGPP1, SGPP2, SH2D3A, SH3KBP1, SH3TC1, SHB, SHC1, SHMT2, SIAE, SIGMAR1, SIL1, SIPA1L2, SLC10A3, SLC12A4, SLC12A9, SLC13A2, SLC13A5, SLC15A4, SLC16A1, SLC16A3, SLC16A7, SLC19A2, SLC20A1, SLC20A2, SLC22A13, SLC22A15, SLC22A4, SLC22A6, SLC25A17, SLC25A25, SLC25A32, SLC25A37, SLC25A39, SLC29A2, SLC2A14, SLC2A3, SLC30A1, SLC30A7, SLC31A1, SLC33A1, SLC35A2, SLC35B1, SLC35C1, SLC35E1, SLC35F6, SLC35G2, SLC35H1, SLC36A1, SLC37A2, SLC38A1, SLC38A2, SLC38A5, SLC39A13, SLC39A14, SLC39A4, SLC39A6, SLC39A7, SLC3A2, SLC4A7, SLC52A2, SLC5A1, SLC5A10, SLC6A11, SLC6A15, SLC6A8, SLC75A1, SLC7A11, SLC7A5, SLC9A1, SLCO1A2, SLCO4A1, SLIRP, SMARCA4, SMIM29, SMIM8, SMOX, SMTN, SMTNL1, SMURF2, SNIP1, SNRPB, SNTB2, SNX9, SOCS1, SON, SORBS3, SOWAHC, SOX4, SPAG7, SPATS2L, SPCS2, SPCS3, SPINT2, SPRR1B, SPRY2, SPRY4, SPTB, SPTBN1, SPTBN5, SPTLC1, SPTLC2, SQLE, SRA1, SRCAP, SREBF2, SREK1IP1, SRM, SRP54, SRP72, SRPRA, SRPRB, SRPX2, SRRM2, SRRT, SRSF3, SRSF7, SSBP1, SSR1, SSR2, SSR3, SSR4, ST18, ST3GAL1, ST3GAL5, ST6GALNAC5, ST8SIA4, STAB1, STAM, STAMBPL1, STC1, STC2, STIP1, STK10, STK17A, STK24, STK40, STOX2, STT3A, STX1A, STYK1, SULT1C2, SURF4, SYMPK, SYNCRIP, SYNE3, SYNJ2, SYPL1, SYT7, SYVN1, TADA3, TAF15, TAF1A, TAF5L, TAGLN2, TAGLN3, TAP1, TAP2, TARS1, TAS1R1, TAX1BP3, TBX3, TCF3, TCOF1, TEX10, TFE3, TFPI2, TFRC, TGFA, TGFB1, TGFBR2, THBD, TIE1, TIMM17A, TIMM44, TIMM50, TIMP1, TIMP3, TINAGL1, TINF2, TIPARP, TIPRL, TJP1, TKT, TLE3, TLR9, TM2D2, TM9SF1, TM9SF3, TM9SF4, TMBIM1, TMBIM6, TMC6, TMC7, TMCC1, TMCC3, TMED10, TMED3, TMED4, TMED5, TMED7, TMED9, TMEFF2, TMEM131L, TMEM165, TMEM167B, TMEM181, TMEM184B, TMEM185B, TMEM200A, TMEM205, TMEM242, TMEM259, TMEM33, TMEM39A, TMEM40, TMEM45B, TMEM50A, TMOD1, TMPRSS5, TMX2, TNC, TNFAIP3, TNFAIP8, TNFRSF10A, TNFRSF10B, TNFRSF12A, TNFRSF19, TNFRSF25, TNK2, TNPO1, TNPO2, TNS4, TOB1, TOMM20, TOP1, TOR1A, TOR1AIP1, TP53I11, TPBG, TPCN1, TPD52L2, TPM3, TPM4, TPRA1, TRA2B, TRAF4, TRAPPC3, TREML4, TRIB1, TRIB3, TRIM25, TRIM43, TRIM8, TRMT1, TRMT6, TRPV3, TRPV5, TSC22D1, TSC22D2, TSPAN14, TSPAN4, TSPAN5, TSPAN8, TTC19, TUBA1C, TUBA4A, TUBA4B, TUBB, TUBB2A, TUBB3, TUBB4B, TUFM, TUSC3, TUT7, TVP23B, TWIST2, TXLNG, TXNDC11, TXNDC15, TXNDC5, TXNIP, U2AF1, UAP1, UBA1, UBALD2, UBAP2L, UBC, UBE2B, UBE2D3, UBE2H, UBE2K, UBE2N, UBE2S, UBE3C, UBE4A, UBIAD1, UBR4, UBXN6, UGCG, ULBP2, UNC5B, UNC93B1, UPF1, UPP1, UQCRC1, USO1, USP22, USP36, USP7, USP9Y, UTP14A, UTP4, VAV2, VCP, VCPIP1, VDR, VEGFA, VEZT, VKORC1L1, VPS37B, VSIG2, WARS1, WASL, WDFY2, WDR1, WDR26, WDR36, WDR55, WDR74, WDR83, WNT5A, WNT9A, WRAP53, WTAP, XDH, XPO5, XPO6, YIF1A, YIPF2, YIPF5, YIPF6, YKT6, YOD1, YRDC, YWHAE, ZAN, ZBED2, ZBTB24, ZBTB43, ZC3H12A, ZC3H7B, ZEB1, ZFAND2A, ZFP36, ZFP36L1, ZFP36L2, ZFR2, ZFYVE9, ZKSCAN5, ZMYND8, ZNF165, ZNF274, ZNF3, ZNF333, ZNF335, ZNF350, ZNF396, ZNF428, ZNF432, ZNF536, ZNF555, ZNF562, ZNF593, ZNF598, ZNF622, ZNF680, ZNF696, ZNG1A, ZNRF1, ZPR1, ZYX

Column: pone.0001816.s002.xls-Terms_with_Genes_E2F3_up_Bild-Title; pone.0001816.s001.xls-E2F3_up_Bild-Symbol
Genes (1782): ABCA3, ABCA5, ABCB10, ABCB6, ABCD3, ABCG2, ABHD12, ABHD3, ABHD6, ABLIM2, ACAP3, ACBD5, ACOT2, ACOT4, ACOT7, ACP1, ACTA2, ACTR10, ACTR5, ACVR1B, ACVR2B, ACYP1, ACYP2, ADAMTSL3, ADCK2, ADCY1, ADCY3, ADCY9, ADGRB2, ADGRG2, ADGRL1, ADIPOR2, ADISSP, ADM, ADO, ADRA2C, AFDN, AFG2A, AGA, AGAP1, AGAP2, AGO1, AGPAT3, AGPS, AGTPBP1, AHI1, AJAP1, AKAP7, AKR1B1, AKR1C1, AKR1E2, AKR7A2, AKT1, ALDH18A1, ALDH5A1, ALKBH7, ALMS1, ALPG, AMOTL1, ANGPTL6, ANKH, ANKMY1, ANKRD10, ANKRD13C, ANKRD16, ANKRD23, ANKRD30B, ANKRD9, ANKS6, ANP32A, ANP32B, ANP32E, AOPEP, AP1S2, AP3M2, APAF1, APBA2, APCDD1, APLP1, APOL6, AQP2, ARAP2, ARFGAP3, ARFGEF3, ARFRP1, ARHGAP11A, ARHGAP22, ARHGAP33, ARHGAP8, ARHGDIA, ARHGEF12, ARHGEF26, ARID2, ARID5B, ARL16, ARL6, ARL6IP4, ARNT, ARNT2, ARPC4, ARRDC2, AS3MT, ASF1A, ASF1B, ASIC1, ASS1, ATAD2, ATE1, ATF6, ATG9A, ATL1, ATMIN, ATN1, ATP10A, ATP11A, ATP11C, ATP2B1, ATP2B2, ATP2B3, ATP5F1D, ATP5MK, ATP6V0B, ATP6V0E1, ATP6V0E2, ATP9A, ATRNL1, ATXN1, AUTS2, B3GALNT1, B3GNT5, B3GNT6, B3GNT7, B4GALNT1, B4GALT1, B4GALT6, B4GALT7, BACE1, BACH1, BACH2, BAG1, BAG5, BAG6, BAHD1, BAMBI, BARD1, BASP1, BAZ1B, BBOF1, BBS2, BCKDK, BCL2, BCL2L11, BCL7B, BCOR, BCORL1, BDH2, BEND7, BFSP1, BIN1, BIVM, BLMH, BLOC1S6, BLTP3A, BLVRA, BMP2, BMPR1A, BOC, BOK, BPNT1, BPNT2, BRCC3, BRD3, BRD4, BRD7, BRF1, BRI3, BRI3BP, BROX, BRWD1, BTAF1, BTG3, C1GALT1, C1orf21, C21orf91, C2CD5, C6orf136, C7orf25, C9orf40, CA13, CABLES1, CABLES2, CABP7, CABYR, CACNA1C, CACNA1D, CACNB3, CADM1, CADPS2, CALHM2, CALHM6, CALM1, CALM3, CAMK1, CAMK2B, CAMK2N1, CAMKK2, CAMSAP3, CAPNS2, CAPZA1, CASC3, CASD1, CASKIN1, CASP7, CAVIN1, CBARP, CBFA2T3, CBFB, CBX6, CBX7, CC2D1A, CCDC136, CCDC14, CCDC27, CCDC8, CCND3, CCNE1, CCNE2, CCNF, CCNQ, CCP110, CCPG1, CCSAP, CD164, CD58, CD7, CD79B, CD83, CDAN1, CDC14A, CDC14B, CDC25A, CDC34, CDC42SE2, CDC45, CDC6, CDCA4, CDCA7L, CDIP1, CDK11A, CDK16, CDK19, CDK2AP2, CDK4, CDK5R1, CDK5R2, CDKN1B, CDKN1C, CDKN2A, CDKN2C, CDT1, CEBPA, CEBPZ, CELF2, CENPB, CENPC, CENPI, CENPK, CENPM, CENPN, CENPV, CEP135, CEP162, CEP43, CEP76, CEP78, CEP85, CEP97, CERK, CFAP44, CFAP97, CGAS, CHAF1A, CHAMP1, CHCHD3, CHCHD4, CHD1L, CHD7, CHDH, CHEK2, CHKA, CHMP4A, CHMP4B, CHPT1, CHRDL2, CHRNA7, CHST1, CHST12, CHST2, CHST7, CHSY1, CHUK, CIBAR1, CIT, CITED1, CITED2, CIZ1, CKAP2, CKB, CLDN23, CLIP1, CMAS, CMTM1, CNKSR2, CNNM2, CNNM3, CNOT3, CNOT6, CNOT6L, CNOT8, CNOT9, CNPPD1, CNPY3, COCH, COG8, COIL, COL13A1, COMMD3, COP1, COPRS, COPZ2, COQ6, CPAP, CPM, CPNE2, CPOX, CPT1A, CPT1B, CRACD, CREBL2, CRISPLD1, CRTC3, CRY1, CS, CSDE1, CSGALNACT2, CSNK2A1, CSPG5, CTDSP1, CTHRC1, CUTA, CUX1, CXADR, CXXC1, CXXC5, CYB5R3, CYP19A1, CYP26A1, CYP2R1, CYP2U1, CYP46A1, CYP51A1, DALRD3, DAPK1, DBF4, DCAF4L2, DCAF6, DCK, DCLRE1B, DCPH1, DCTPP1, DDAH1, DDC, DDHD2, DDR2, DDRGK1, DDX52, DDX55, DEGS1, DEK, DENND11, DENND1C, DENND2B, DENND3, DENND4C, DERPC, DESI2, DGCR6, DHX30, DHX40, DIP2A, DIP2C, DIRAS1, DKK3, DMC1, DMGDH, DMXL2, DNAJA1, DNAJA4, DNAJB12, DNAJB9, DNAJC1, DNAJC14, DNAJC21, DNAJC3, DNAJC6, DNAJC9, DNMT1, DOCK8, DONSON, DOP1B, DOT1L, DPPA4, DPY19L1, DPYS, DPYSL2, DPYSL3, DSCC1, DSTYK, DTL, DTNBP1, DTX3L, DUSP1, DUSP2, DUT, DVL2, DVL3, DYM, DYNC2I2, DYRK1A, DYRK2, E2F7, EBF3, EDEM2, EDIL3, EEF1A2, EFCAB11, EFCAB12, EFCAB14, EFS, EGLN1, EGR1, EGR2, EGR4, EHBP1L1, EHD2, EHMT2, EIF2AK2, EIF4E3, EIF4ENIF1, ELAVL1, ELF2, ELF4, ELMOD2, ELOVL7, EMB, EMC8, EML1, EML4, EMSY, EN1, ENO2, ENPP7, ENTPD1, ENTREP1, EOGT, EPB41, EPB41L1, EPB41L3, EPB41L4B, EPHB4, EPHB6, EPHX4, ERG28, ERI3, ESRP2, ESX1, ESYT3, ETV5, EVA1C, EVC2, EVL, EXO5, EXOSC1, EXT1, EXTL2, EZH2, EZR, F11R, F8A1, FA2H, FAABTP, FAF1, FAHD2A, FAIM, FAM107B, FAM117B, FAM120AOS, FAM120B, FAM149B1, FAM153A, FAM171A1, FAM184A, FAM20B, FAM20C, FAM234B, FAM241B, FAM43B, FAM50A, FAM53A, FAM78A, FAM81A, FAM89A, FAM8A1, FANCA, FARP1, FAXC, FBF1, FBLN5, FBRS, FBXL14, FBXL16, FBXL20, FBXO21, FBXO25, FBXO31, FBXO33, FBXO34, FBXO41, FBXO42, FBXO45, FBXO9, FBXW4, FCHO2, FCN2, FEM1A, FEN1, FERD3L, FGF20, FGF22, FGF9, FGFR1, FGFR2, FGFR3, FGFRL1, FHL1, FLCN, FLOT2, FLT4, FLVCR1, FLYWCH1, FMR1, FOSL2, FOXA1, FOXC2, FOXD1, FOXF2, FOXN3, FOXO1, FOXO3, FOXP1, FOXP4, FOXQ1, FRAT1, FRAT2, FSD1, FTO, FURIN, FUT8, FZD1, FZD8, G3BP2, GAB1, GAB2, GABARAPL1, GABPB2, GAD1, GAGE5, GAL, GALNT1, GAREM2, GARIN4, GATA2, GATA4, GATAD2A, GBE1, GBP1, GCA, GCH1, GCNT4, GDF1, GDI1, GET1, GFPT1, GFPT2, GGA2, GHR, GID4, GID8, GJC1, GKAP1, GLIPR2, GLP1R, GLRB, GLT8D1, GLTP, GLUD1, GLUD2, GMNN, GNA12, GNAL, GNAS, GNB4, GOLM1, GOLPH3, GORASP1, GORASP2, GP1BB, GPC4, GPD2, GPR137B, GPR160, GPR161, GPR176, GPR27, GPRASP2, GPRC5C, GPS2, GPT2, GRAMD1C, GRB2, GREM1, GRHL1, GRIN2C, GRK3, GRK4, GRK5, GRK6, GSE1, GSR, GSTM2, GTF2F1, GTF3A, GTF3C6, GTSE1, H2AC17, H2AC18, H2AX, H2AZ2, H2BC12, H4C14, HABP4, HACD3, HACE1, HAUS6, HBA2, HCN2, HDGFL3, HECA, HECTD2, HELLS, HENMT1, HERC5, HES1, HES4, HES6, HEY1, HEY2, HGSNAT, HHEX, HIC2, HIP1, HIPK1, HIPK2, HIPK3, HK2, HMGB3, HMGN2, HNF1A, HNRNPA0, HNRNPA2B1, HNRNPAB, HNRNPD, HNRNPF, HNRNPH3, HNRNPU, HNRNPUL2, HOXA10, HOXA3, HOXA5, HOXA7, HOXA9, HOXC6, HOXD10, HPGD, HPS3, HRAS, HRK, HS6ST1, HSP90AA1, HSPA12A, HTATIP2, HTATSF1, HTR7, HTRA2, HYAL2, ICA1, ICA1L, ICMT, ID2, ID4, IDI1, IER3IP1, IFI30, IFT122, IFT25, IFT52, IFT54, IGF1R, IGFBP4, IGFBP5, IL17D, IL17RB, IL1R1, IL20RA, IL22RA1, INA, ING1, INHBB, INPP1, INPP5A, INPP5F, INSIG2, INSM1, INSR, INTS11, INTS15, IQCE, IQGAP3, IRF1, IRX5, ISCA1, ISM1, ISOC1, ITGB3BP, JADE1, JADE2, JADE3, JAK2, JAZF1, JMY, JOSD1, JPH1, JUND, KANK2, KAT2B, KAT6A, KBTBD11, KBTBD2, KCNC4, KCNF1, KCNG1, KCNIP3, KCNJ5, KCNK1, KCNK12, KCNK13, KCNQ4, KCNS3, KCNT1, KCTD1, KCTD15, KCTD6, KDSR, KEAP1, KHDRBS3, KIAA0232, KIAA0930, KIAA1549L, KIAA1958, KIF1C, KIF21A, KIF22, KIF3B, KIFC2, KISS1R, KIT, KLF10, KLF13, KLF9, KLHDC3, KLHL10, KLHL15, KLHL21, KLHL23, KLHL24, KLHL42, KLK3, KPNA1, KYNU, L3MBTL3, LAMA2, LAMP3, LARP1B, LARP6, LBR, LCMT2, LDLRAP1, LEF1, LHFPL6, LHX9, LIFR, LIG1, LILRA4, LILRB1, LIMS2, LIN9, LMNB1, LMO2, LMOD3, LNX2, LPCAT4, LPGAT1, LPIN2, LRFN3, LRFN4, LRIG1, LRP11, LRP12, LRP4, LRP8, LRR1, LRRC1, LRRC34, LRRC45, LRRC8B, LRRC8D, LRRK1, LRRN1, LSM11, LSM14A, LSM8, LYSMD2, LZTS1, MACROD1, MAD1L1, MADD, MAF, MAML1, MAN1A2, MAN1C1, MAN2C1, MANEA, MANEAL, MANF, MAP2K4, MAP3K2, MAP3K5, MAP3K8, MAP4, MAPK12, MAPK7, MAPK9, MAPRE1, MAPT, MARCKSL1, MARF1, MARK1, MARVELD1, MARVELD2, MARVELD3, MAST2, MATCAP2, MAZ, MBD4, MBNL1, MBOAT1, MBOAT2, MBP, MCAM, MCM3, MCM4, MCM5, MCM6, MCM7, MCM8, MCM9, MCOLN2, MCOLN3, MCUR1, MECP2, MEGF9, MEIS2, MEPCE, MESD, MESP1, METRN, MEX3B, MFAP3L, MFGE8, MFHAS1, MGAT4A, MIB2, MICB, MID2, MIDEAS, MIF4GD, MIS18A, MIS18BP1, MLEC, MLH1, MMGT1, MMP15, MND1, MNS1, MNX1, MPHOSPH9, MPPE1, MPPED1, MRAS, MRE11, MRM2, MRPL17, MRPL34, MRPL37, MRPL39, MRPL40, MRPS2, MRPS26, MSANTD3, MSH6, MSL2, MSRB1, MSRB3, MSX1, MSX2, MTARC2, MTCH1, MTCP1, MTSS1, MTURN, MTUS1, MTX1, MUC6, MXI1, MYB, MYBL1, MYCL, MYH10, MYL9, MYLK, MYO1D, N4BP2L1, N4BP3, NACC2, NAGPA, NAP1L4, NAPA, NAPB, NAPEPLD, NARF, NASP, NAV1, NBL1, NBPF3, NCKIPSD, NCOA1, NCS1, NDUFB11, NECAB1, NECAB2, NECAB3, NEDD4L, NEFL, NELFE, NEO1, NETO2, NFATC2IP, NFATC3, NFIA, NFIB, NFIC, NFIL3, NFIX, NFKBIB, NGLY1, NHERF1, NIBAN1, NIBAN3, NIN, NIPA1, NKD1, NKIRAS1, NLRC5, NME4, NME7, NMI, NMT2, NOL4L, NOP56, NPAT, NPDC1, NPR2, NPTX1, NPTX2, NPTXR, NQO2, NR2C2AP, NR2F1, NR4A2, NR4A3, NREP, NRIP1, NRTN, NSD3, NSF, NSG1, NSMAF, NSMCE4A, NSMF, NTAN1, NTRK2, NUAK1, NUCB2, NUDT4, NUDT5, NUP155, NUP210, NUP214, NUP50, NUSAP1, NXPE3, OAZ1, OPN3, OR1C1, ORC3, OSBPL1A, OSBPL6, OTUD1, OVOL2, OXCT1, P4HTM, PA2G4, PACC1, PACS1, PAF1, PAG1, PALM2AKAP2, PAMR1, PAPPA, PAQR9, PARD6G, PARN, PARP1, PARP14, PARVB, PASK, PATE1, PATZ1, PAWR, PAX6, PAXIP1, PBX3, PCGF5, PCM1, PCMT1, PCNA, PCNT, PCOLCE2, PCSK1N, PCSK5, PCSK6, PDCL, PDE4A, PDE4DIP, PDE8A, PDGFA, PDIA2, PDLIM3, PDPN, PDS5A, PDS5B, PDXP, PDZK1IP1, PDZRN3, PEG10, PER2, PFKFB3, PFKL, PFKP, PFN2, PGAP1, PGAP4, PGAP6, PGBD1, PGBD2, PGBD5, PGRMC1, PHC3, PHF10, PHF12, PHF13, PHF19, PHF2, PHF23, PHF3, PHF7, PHIP, PHTF2, PIAS4, PIDD1, PIGF, PIGT, PIK3CB, PIM2, PIN1, PINK1, PIP4K2C, PIP4P1, PIP5K1C, PITHD1, PITPNC1, PITPNM1, PITX1, PKD2, PKMYT1, PKN3, PLAG1, PLCL2, PLD5, PLEK2, PLEKHA1, PLEKHH2, PLPBP, PLPP3, PLSCR4, PLXNC1, PLXND1, POFUT1, POFUT4, POGLUT2, POLA1, POLE, POLE2, POLG, POLH, POLR2J2, POLR3G, POMGNT2, POPDC1, POPDC2, POPDC3, POSTN, POU3F2, POU4F1, PPFIA4, PPFIBP2, PPIB, PPIC, PPM1A, PPM1G, PPM1L, PPP1CB, PPP1R26, PPP1R3D, PPP1R7, PPP2CA, PPP2R2B, PPP2R2C, PPP2R2D, PPP2R3B, PPP2R5A, PPP2R5D, PPP6C, PRB4, PRC1, PRDM2, PREP, PRICKLE4, PRKAA2, PRKACA, PRKACB, PRKAR2A, PRKAR2B, PRKCA, PRKCD, PRKCI, PRKD1, PRKD3, PRPF4, PRR12, PRRG4, PRSS16, PSIP1, PSMB9, PSMD1, PSMD10, PSMG2, PTGER2, PTGES2, PTGFR, PTGR3, PTMA, PTN, PTPDC1, PTPN18, PTPRA, PTTG1, PURA, PXMP2, PXMP4, PXYLP1, PYGO1, PYGO2, QKI, QTRT2, RAB11FIP3, RAB11FIP4, RAB12, RAB23, RAB26, RAB27A, RAB31, RAB3B, RAB40B, RAB40C, RAB5IF, RAB6A, RAB6B, RAB9B, RABL6, RAC3, RAD54L, RAG1, RAI2, RALGPS2, RALY, RANBP1, RANBP2, RANBP9, RAP2A, RAPGEF5, RARS2, RASD1, RASD2, RASEF, RASGRP1, RASSF5, RASSF7, RAVER2, RBBP4, RBBP7, RBL1, RBM10, RBM14, RBM17, RBM38, RBP1, RBP4, RBPJ, RCAN1, RCAN3, RCBTB1, RCC2, RCOR3, RDH10, RDX, RECQL4, REEP1, REEP5, RERE, RETREG2, RFC4, RFTN1, RFWD3, RFX2, RFXAP, RGMA, RGMB, RGPD5, RGS10, RGS11, RGS19, RHEBL1, RHOBTB2, RHOBTB3, RHOQ, RHOT1, RHPN2, RIC1, RIOX1, RIPK1, RIPPLY3, RNASEH2A, RNF103, RNF138, RNF157, RNF166, RNF168, RNF187, RNF4, RNPEPL1, RNPS1, ROR1, ROR2, RPA1, RPL5, RPLP2, RPP25, RPS10, RPS11, RPS20, RPS6KA3, RPUSD3, RRAGD, RRM2, RTF1, RTN3, RTN4R, RTN4RL1, RUFY1, RUNDC1, RUNDC3B, RUNX1T1, RUNX2, RUNX3, RYR1, S100A7A, SAC3D1, SAMD1, SAMD11, SAP130, SAP30, SATB1, SAXO6, SAYSD1, SBSPON, SCARF2, SCCPDH, SCN1B, SCN8A, SDC2, SDC3, SDK1, SELENBP1, SELENOK, SELENOS, SELENOT, SEMA4D, SENP3, SENP5, SEPHS1, SERF1A, SET, SETD3, SETD7, SETDB2, SF1, SF3A2, SFI1, SFMBT1, SFR1, SFT2D1, SGK3, SGO2, SGPP1, SGSM2, SH3BGR, SH3BP2, SH3GL1, SH3RF1, SHANK3, SHROOM1, SIAH1, SIGIRR, SIM2, SIN3A, SIPA1L2, SIRPA, SIX5, SKI, SKP2, SLBP, SLC10A3, SLC16A1, SLC16A6, SLC16A7, SLC17A1, SLC18A2, SLC1A4, SLC22A5, SLC25A10, SLC25A12, SLC25A29, SLC25A39, SLC25A4, SLC25A47, SLC27A2, SLC27A3, SLC27A4, SLC28A1, SLC2A13, SLC2A4RG, SLC30A4, SLC35D2, SLC35F2, SLC35G1, SLC35G2, SLC37A1, SLC45A3, SLC4A11, SLC66A1, SLC66A2, SLC6A15, SLC6A2, SLC6A8, SLC7A6, SLC8A1, SLF1, SLK, SLTM, SMAD6, SMAD9, SMARCA2, SMARCD2, SMARCD3, SMARCE1, SMC4, SMC6, SMCHD1, SMCO4, SMG7, SMIM11, SMTNL1, SMYD4, SNAP29, SNAP47, SNAPC5, SNCA, SNN, SNRK, SNRNP25, SNX10, SNX16, SNX25, SNX8, SNX9, SOCS2, SOCS3, SOCS7, SORBS1, SORBS3, SORT1, SOWAHA, SOX11, SOX12, SPAST, SPATA16, SPATA33, SPATS2, SPCS3, SPEN, SPSB1, SPSB2, SPTBN2, SRC, SRSF12, SRSF8, SS18, SS18L1, SSBP2, SSBP3, SSX2IP, ST3GAL3, ST3GAL6, ST6GAL2, ST6GALNAC2, ST7, ST7L, STAC, STAMBPL1, STAU1, STAU2, STBD1, STIL, STIM2, STK35, STK39, STK4, STMN1, STOX1, STOX2, STRBP, STRN4, STX11, STXBP1, STXBP2, STXBP5, STXBP6, STYX, SULT4A1, SUZ12, SWI5, SYNC, SYNCRIP, SYNGAP1, SYNGR3, SYNM, TAC4, TACC1, TACC2, TAF12, TAF13, TAF4, TAF4B, TAF5, TAF5L, TAF6, TAFA5, TAP1, TARBP1, TAS2R14, TAS2R45, TASOR, TATDN2, TBC1D10B, TBC1D12, TBC1D16, TBC1D20, TBC1D2B, TBC1D4, TBL1X, TBX1, TCEA1, TCEA2, TCEAL3, TCF4, TCF7L1, TCFL5, TEAD4, TENT4A, TENT5A, TERF2, TESK1, TEX35, TF, TFAP2B, TFAP2C, TFDP1, TFDP2, TFR2, TGM4, THAP11, THAP4, THEM6, THYN1, TIAM1, TIFA, TIGD7, TIMM21, TIMP2, TINCR, TLCD3A, TLE1, TLE2, TLE3, TLE4, TLE5, TLN2, TM6SF1, TM7SF3, TMCC1, TMEFF1, TMEM17, TMEM184B, TMEM200A, TMEM201, TMEM25, TMEM38B, TMEM44, TMEM47, TMEM50B, TMEM60, TMEM64, TMEM65, TMEM97, TMOD2, TMX1, TNIP2, TNRC6C, TOP3A, TOPBP1, TOR1AIP1, TOR1B, TOX, TP53, TP53BP2, TP53I11, TP53INP2, TP53TG3, TP53TG5, TPCN1, TPGS2, TPM1, TPM2, TPPP, TPPP2, TPR, TPRA1, TRAPPC10, TRHDE, TRIM24, TRIM3, TRIM37, TRIM43, TRIM7, TRIM8, TRIOBP, TRMT5, TRO, TSEN54, TSHZ1, TSHZ3, TSLIG3B, TSPAN13, TSPAN3, TSPAN33, TSPAN5, TTC7A, TTF1, TTL, TTLL5, TTLL7, TUBG1, TUBGCP3, TUBGCP5, TULP4, TWIST1, TXLNA, TXNDC11, TYMS, TYRO3, U2SURP, UAP1L1, UBAC1, UBALD1, UBALD2, UBE2A, UBE2D3, UBE2M, UBE2S, UBL4A, UBN1, UBQLN4, UBTF, UBXN4, UBXN6, UCK1, UFL1, UGT8, UHRF1, UHRF2, ULK2, UNC5B, UNG, UPF1, UPF3A, USE1, USP1, USP12, USP13, USP28, USP48, USP49, USP7, UST, UTP4, UTRN, VAMP1, VAPA, VEGFC, VKORC1L1, VLDLR, VNN1, VOPP1, VPS26B, VPS41, VRK3, VTI1B, WAC, WDR5, WDR62, WDR76, WDTC1, WHAMM, WIPF1, WIPI1, WIPI2, WIZ, WNK1, WNK2, WNT5A, WNT7B, WNT9A, WRAP73, WRNIP1, WTAP, XYLB, YBEY, YEATS2, YLPM1, YPEL3, YWHAH, YY1, ZBED1, ZBTB10, ZBTB18, ZBTB2, ZBTB35, ZBTB43, ZBTB8A, ZC3H10, ZC3H18, ZC3HAV1, ZCCHC14, ZCCHC17, ZCCHC2, ZDHHC12, ZDHHC13, ZDHHC14, ZDHHC2, ZDHHC23, ZDHHC4, ZFAND2A, ZFAND2B, ZFAND4, ZFP1, ZFP90, ZFP91, ZFYVE16, ZHX1, ZIC2, ZKSCAN7, ZMYND19, ZNF114, ZNF18, ZNF185, ZNF197, ZNF232, ZNF263, ZNF275, ZNF292, ZNF296, ZNF318, ZNF32, ZNF33A, ZNF367, ZNF384, ZNF395, ZNF471, ZNF483, ZNF496, ZNF503, ZNF521, ZNF555, ZNF569, ZNF580, ZNF584, ZNF599, ZNF600, ZNF618, ZNF649, ZNF664, ZNF667, ZNF672, ZNF677, ZNF703, ZNF711, ZNF84, ZNRF1, ZNRF2, ZWILCH, ZWINT
